Source: Rummagene, which extracts columns of genes from supplementary tables. Genes are given as human symbols even where the study used another organism, and not in the table's order.

Genes (5): CKAP4 OTOF CRPPA SLC40A1 MAN2A2
Column: CMMM2015-842784.nxml--Gene_name
Caption: shown in Table 2. And the functions of these genes were also summarized in **Table 3**  Five-gene functions' analysisCKAP4ISPDMAN2A2OTOFSLC40A1

Paper: PMC4619904
